Paper: PMC7066068
Source: Rummagene, which extracts columns of genes from supplementary tables. Genes are given as human symbols even where the study used another organism, and not in the table's order.

Column: fbioe-08-00167.nxml--Gene
Caption: genes were selected as optimal GBM biomarker genes. The 31 genes were listed in **Table 1**  The 31 selected GBM biomarker genesVIMATP1A2RPL41EGR3OMGLDHAP2RY12SPOCK1NAMPTC1QL2PTNCCL4PDZD2LGALS1CLDN10
Genes (15): MTSS1, SNX22, SMOC1, TMSB4X, SEC61G, TMSB10, CCL3, IPCEF1, FCGBP, TPI1, HTRA1, S100A10, SLC6A1, TGFBI, DHRS9

Column: fbioe-08-00167.nxml--Gene_1
Caption: genes were selected as optimal GBM biomarker genes. The 31 genes were listed in **Table 1**  The 31 selected GBM biomarker genesVIMATP1A2RPL41EGR3OMGLDHAP2RY12SPOCK1NAMPTC1QL2PTNCCL4PDZD2LGALS1CLDN10
Genes (15): NAMPT, PTN, OMG, P2RY12, VIM, C1QL2, EGR3, PDZD2, RPL41, ATP1A2, CCL4, LGALS1, LDHA, SPOCK1, CLDN10

Column: Table_1.XLSX-mRMR-Name
Caption: method, we identified the top 100 most important genes. These genes were listed in **Supplementary Table S1**  The top 100 mRMR genes  Click here for additional data file
Genes (99): SPOCK1, CACNA1A, ATCAY, FMNL3, ITM2B, PLD4, GLDN, CX3CR1, P2RY12, PDGFRA, CSGALNACT1, TPI1, GPR17, F13A1, SERF2, RPL23, PLLP, TMSB4X, HIP1R, CCL4, PLVAP, CNTN1, SEC61G, WWTR1, SMOC1, VSTM2B, GAPDH, TGFBI, ETNPPL, S100A10, HMGN2, SNX22, BTG1, OMG, DHRS9, RPL35, ANXA2, GFAP, RPS2, IPCEF1, XIRP1, PTN, ANXA1, RPLP2, NAMPT, PPIA, HTRA1, CSTB, CD44, ATP1A2, SCD5, GFRA1, RPS15, MT2A, FCGBP, CSPG4, IGFBP2, NDN, LDHA, C3AR1, CLDN10, RPL41, MEGF11, RPL36, IL1B, HIF3A, SCG3, CHCHD2, CA10, ABCC3, OPCML, MDK, DUSP6, EGR2, MCF2L, EHD3, APOD, C1QL2, BRI3, MTSS1, TAGLN2, EDIL3, TMSB10, B3GNT5, LGALS1, TNR, MYL6, EGR3, CCL3, SOX10, VIM, RPLP1, SLC16A10, NKAIN4, SLC6A1, S100A6, ST6GAL1, PDZD2, PDE3B
